Gene lists read by software from the paper's tables and supplementary files (Rummagene). Names were converted to human gene symbols, whatever the organism studied; row order is not kept.

Genes (14): DAZL DPPA3 FGF4 FOXA2 GAPDH MATN1 NANOG NEFL ONECUT1 PDX1 PIWIL2 POU5F1 PUM2 TEX14
Column: 1471-213X-6-40.nxml--Name
Caption: RNA was isolated from hESCs, EBs and cells grown out of the EBs (stage **3**)  PCR primers usedDAZLPIWIL2TEX14STELLAFGF4NANOGOCT4PUM2C-ACTINMYOSINCMPNF-LTUBULIN3βALBUMINFOXA2HNF1αHNF1βHNF6PDX1GAPDH

Paper: PMC1557488
